Gene lists read by software from the paper's tables and supplementary files (Rummagene). Names were converted to human gene symbols, whatever the organism studied; row order is not kept.

Genes (2464): TRO, C5, PLCD1, THBS3, SLC1A3, CD274, PDLIM1, CCNJL, ACSL3, DMD, SLC12A9, MYCL, CACNA2D3, ADGRA2, TMEM51, KIAA1217, ADCY3, GRIP2, PTGIR, COMTD1, TBC1D4, NMB, LAMB1, ROR1, SH2D3A, GPR68, VGLL3, GSTP1, PDE4D, NUAK2, GAREM1, TGFB1I1, PAQR7, EDEM3, NME4, ARHGAP18, TSLIG3C, CCL2, ADORA2A, ZNF521, THSD4, ABCC5, SYT14, PPFIBP2, ADAMTS1, STX1A, PKN3, TPX2, LZTS3, MAPK3, IER3, IMPDH1, COL1A1, RNF144A, CELSR1, TLR1, B3GNT5, RSAD2, DOK5, FDPS, DLAT, BMP6, PDGFA, ALDH1A3, SUCLG1, LGALS2, DZIP3, CLN3, H4C12, PKNOX2, CCNB1, FBXL16, TMEM170A, CAMK2D, ACOT11, TPBG, LMO7, TMEM9, TGM2, ADCK2, GASK1B, MICALL1, ABCA10, ING1, TNFSF4, ERBB2, SGMS1, TMEM160, RTL1, ERFE, SLC48A1, PMAIP1, ADAMTS2, MT-ND4L, KCNMB4, ANXA6, DGKG, PEX5L, SELENOH, BMPER, GGT7, PRRT1, MT-ND5, SLC6A6, LSMEM1, CNP, MMP3, TMEM144, IL23A, CDHR5, CHMP4A, SPRY1, SSH2, CPS1, HHIP, ACOT7, GRAMD1C, SLC22A4, EGR2, ACSS1, C16orf46, MKI67, LDB2, MTHFD2L, CSF2RB, FBXO36, DKK1, ATPSCKMT, F2RL1, POSTN, RNF208, ADAM19, PRSS23, GALNT7, SPEF2, RASIP1, LIF, C2CD4A, PPM1M, SLC7A2, SLC29A1, MT-ND6, G6PD, SLC23A3, CTNND1, CARHSP1, TYMS, GAS7, SLC22A15, ALPK2, HDAC11, AP1S2, RTL8C, DNAH17, NPTX2, RCOR2, NPTXR, MXRA5, MYCT1, CTTNBP2, TNFSF13B, RAB15, ZFP37, PYCARD, DOCK5, MEGF11, PLXNA4, P4HA3, RARB, LGALS9, RNF13, SSC5D, PRKAR2B, CNKSR2, VKORC1, SORBS1, FABP5, GDF6, CORO6, FAM78A, FAM171A1, VWF, ABAT, POPDC3, MEDAG, RAB23, BRIP1, SAFB2, LDAF1, ARG2, CTSS, ANLN, AK4, PSRC1, GNAL, SERTAD4, BCL2L11, CCDC8, CDK2AP2, PRC1, CHST2, NRGN, TCEAL7, TGFB3, PLSCR4, FLNC, PIF1, TAGLN, SERINC2, LEAP2, HSPA5, VXN, PLCD3, SIGLEC15, NRSN2, TRAK1, SEMA6C, PPP1R3E, CDH8, CACNB1, BCL11A, RAB3B, FDXR, RAB7B, SLC4A3, DAPK2, AOC3, PSTPIP1, BLMH, ATP6V0E2, KLHL36, CNTN3, PNRC1, LRRC8D, APLN, LTF, MAGI2, EDNRA, PALM2AKAP2, TACC2, ERCC2, OARD1, CDC42EP5, LHFPL2, ESM1, MMAB, RBP1, PCDHGB3, TMEM229B, PIR, CENPS, KIF20A, IDI1, CYP1B1, TSSK4, GJA3, SORBS2, EPHX1, DIPK2A, SKP2, FES, KYAT1, CAMK2N2, SPON1, RAB26, CACNG7, LRRN3, GATA6, IFI44, KCNJ8, KCTD16, MAPKAPK2, PTGS2, COBLL1, CD47, CREB3L1, MEIS1, HIRIP3, TSPAN9, STON1, MVK, MFAP5, CYP2S1, THAP5, THEMIS2, FRK, NTM, PASK, ACOT1, FLI1, RMDN2, ADAMTS15, C2orf92, MAPRE2, HSF4, RAP1B, SLC41A2, PHYHD1, H3C10, CRABP2, FLRT3, RSPO3, NEK5, FAM107A, MYH15, MFSD2B, SP140, PJVK, JPT1, RPS6KL1, CELSR3, SPIN4, BEND7, AP1AR, SPATA20, PTGS1, CCBE1, ATP10A, GPER1, TRABD2A, GCAT, SGSM2, CH25H, RIN2, PCCB, FMN1, SEMA4F, CCN4, BMP2, PELI1, CPEB2, PIPOX, PAX8, TPM1, IKZF2, ISYNA1, LURAP1L, NFKBIZ, INSIG2, GLMP, PGD, GALT, FDFT1, CASP10, HIF3A, UBL3, MIIP, HSD17B12, LARP1B, SMO, DNAH10, KNOP1, MT-CO2, NLRP1, H3C11, LRRC32, FAIM2, RRAD, HLA-G, AKR1C1, PCSK1, COQ10B, KLF7, TRAPPC1, SLC2A1, HTR7, ADAMTSL3, NTN3, RAB38, COL5A1, SRPX, CCDC102B, GGH, NUAK1, NFKBIB, ACTA2, NID1, CDC7, ATOH8, ATG16L2, EHD3, DOCK11, LPCAT4, DDX60L, NAA38, PSD, IL27RA, DNAJC22, DDIT3, GPANK1, CD68, SYNGR1, EPB41L1, FBLN1, STAC, BBS2, GSAP, ARHGEF28, PRELID3A, ZNF217, LTBP1, STEAP1, TSPO, ARHGEF37, TRAM2, NKX3-1, MMP2, PCDH1, NQO1, IFI44L, PKIA, BCAT2, STMN3, PDGFD, RGMA, RUNX1T1, KIAA1755, PI16, TECPR1, NCAM1, ETNK2, KIF3C, USP35, ZDHHC12, PAM16, NCF2, MSMO1, SH3BP4, CERKL, LDHD, UTRN, GSN, CRIP2, RORA, PTPRE, LMCD1, MLXIP, FGD6, WNT5A, STAT3, AUTS2, NRP2, MAP3K10, TRAF1, TRIB2, DHRS1, LEPR, DDAH1, PPTC7, RAB11FIP1, CTNNAL1, RADX, AOC2, PPP1R10, PDLIM5, FBXL2, C7, STOM, SEMA4G, HES6, ADISSP, HES4, NFKBIA, PHACTR1, ANGPTL4, AFAP1L1, PML, EFL1, RBFOX2, PAPSS1, FOSB, LRCH1, FLOT2, MYRF, FLVCR2, TNFSF9, ADGRD1, ZNF69, SUFU, MARCKSL1, CIT, TACSTD2, MXD4, LYPD1, SLC13A4, KLHDC8B, MCTP1, SLC9A7, SNRNP25, STING1, POLR2L, ARNT2, SLC39A8, EYS, GOLIM4, TJP2, SPEG, RRAGD, CXCL8, PDE1A, KCND3, IRX3, GSTM2, NR4A2, ALPL, NECAB1, GBGT1, SEMA3C, PSORS1C1, KIAA1958, ANK1, FN3K, TOMM40L, HDAC7, NFASC, SLC16A13, ARRDC4, RAB27B, GALNT10, CDK5R1, ZNF441, SALL2, C6orf141, RPS6KA4, SLC1A2, ZFHX2, H3C1, ABCC2, FER1L6, RASL11A, ZNF185, DENND3, CARD16, MEX3B, ADTRP, RASSF9, ITGA6, PANX1, HYI, TRIB3, CD99, CXCL2, SMARCA1, SULF1, FN1, PGAP4, SEMA6A, HNRNPA1, PLEKHG1, SEC11C, HAUS5, BHLHE41, ASS1, KIF4A, ITGB1BP1, MT1M, CCDC74A, LASP1NB, COL4A3, PXYLP1, EZR, WNT9A, HS3ST3A1, CEMIP, ENG, GNG11, KLHL13, CALD1, GADD45A, PDCD1LG2, CLCF1, FBLIM1, HAPLN1, JDP2, NOTCH4, DOK3, LAMA4, NISCH, CHCHD6, GPR75, CA12, TRPM4, SLC8A1, IFITM10, SETDB2, NETO2, MT-CYB, TVP23B, ARHGEF4, TRIP6, NIPAL3, FLNB, ARHGAP23, HYPK, OSR1, GSTO2, PXDN, PTGDS, SLC40A1, AACS, ERAP1, SMARCD3, LRRC4, FERMT1, TMEM38B, TRIM14, LOXL1, EPHB3, HERC1, SLC2A12, SCUBE3, CD55, CSGALNACT1, RNF145, EML6, PTX3, DIAPH3, ACSS2, FGF7, FAM107B, SPON2, ELOVL5, JAM2, PHF7, ARHGAP4, CD82, DDIT4, ID1, FYN, CAT, CAMK1D, NUSAP1, IDH2, ITGA4, HECTD1, CHPT1, RGS17, NFKBIE, AHI1, IL24, NMT2, AMPD3, ANKRD37, AP1B1, LMO4, PDE10A, MT1E, VWA5A, REEP2, MIS12, CNPY4, LRRC56, SLC5A3, MX2, TEX30, CCDC51, ARRDC3, TNS2, NMNAT2, SUSD6, ALAD, NHSL2, KLHDC7B, BACH1, GJA1, C9orf72, DYRK3, PRDM16, HSPA13, SLC35F2, CBR3, TM7SF2, ENTPD7, PRICKLE1, AKR1E2, NUB1, EPB41L2, ROBO4, TGIF1, NEK3, NUDT16L1, LSS, TMEM150C, CCDC112, CCNL1, FAM241A, GDF15, F2R, BATF2, ABCC9, OASL, IL1B, ADCY6, NECTIN1, PTPRH, TUBB2A, IFI27L2, FBXO6, CYB5A, SCN1B, AVIL, CRACR2B, NRP1, KCTD1, FRMD6, ADPRH, ARRDC2, TBC1D8, EPHA1, FAXDC2, TEK, KCNK6, SPOCK3, THAP2, MAFG, JUNB, RNF152, MID1, RBM3, SPP1, WTIP, VWA1, LAMC1, TMEM204, CDH24, CHD1, TMEM131L, SLC39A14, UGCG, MAST3, PLXND1, SHC4, STOX2, POPDC2, HIPK1, MYH7B, GCNA, GBP5, IGDCC4, BCL6B, RAB40B, B4GALNT1, VLDLR, MAP2, CMPK2, KLF2, H1-4, RGS16, SERPINE1, ESYT1, CPT1C, H3C6, H2AC21, CAMK2G, DBNDD1, DEDD2, NRXN3, ABI3BP, PLCG2, NOTCH1, LPIN3, CDKL4, FZD1, TYMP, CCL7, RGS20, HS3ST3B1, PTPRF, LAYN, H2BC9, AAMDC, UBA7, CDC14A, PDPN, CBLN3, B3GALNT1, SRPX2, FRAS1, RNF207, LMNA, ACCS, NAP1L5, BST2, PRKAR1B, TSPAN12, NBEAL2, SEMA3B, DOK4, CFI, IL17RC, FNBP1, LAMA3, IRAK2, DDX60, HMGA1, GYPC, HYKK, C17orf107, TMEM135, PLCXD3, SEPTIN8, TMCC2, PACS1, LAT, SIGLEC9, TSPYL2, TMEM132A, SH2D5, HK2, FZD2, CPE, BSN, CHCHD4, ADPRHL1, DUSP10, RAPSN, RND2, MCTP2, BICC1, SLC33A1, BIRC3, CDH23, NEIL3, CLGN, FECH, RHOBTB3, SLC16A2, GEM, RPSA2, PIM2, FAM149A, FSCN1, TNFSF12, SORD, ACTL10, TDP1, MT-ATP8, EGR1, SPATA13, CCL5, CEP72, TSLP, EFEMP1, HMCN1, CRISPLD2, SLC25A37, PRXL2B, CREM, SEMA4B, RINL, ITGA11, PLS3, GPT2, IL15RA, JAG2, ASIC3, PSAP, FRRS1, CSDC2, CHMP1B, TMEM217, FMNL1, TMEM59L, OAS1, GGT5, MEGF6, VIPR1, MYORG, HIC1, FBN1, ZNF117, XYLT1, MGP, LRRC3, ADAMTS5, PPP1R3B, MCM2, XG, HSBP1L1, SQLE, C3orf52, MAFF, ZNF512B, MT2A, EPS8L2, SPARC, SLC1A1, ABCA9, KIF26B, DUSP8, PPL, ATP1B1, GKAP1, MPP1, RBMS2, OVGP1, ZFYVE16, CXADR, USP12, COL24A1, PRRT3, NCKAP5, PNP, TMEM102, FCRLA, KRT8, HSPA12A, BDKRB2, EDN1, HERC6, ITGB3, RGS5, H4C11, COL4A1, ANKRD13A, NR1D1, SPACA6, ANKRD18B, UQCC5, PCSK9, CORO1B, MEOX2, CAPG, METAP1D, GPRC5B, ATP2B1, PTGES, SAMD9, PRR11, GPRIN1, SH3BP1, FGD4, ZBTB38, ADAMTS17, ATP2B4, IFIT2, CYP51A1, GLT8D2, EVA1C, GBP1, ZNF280B, CXCL1, ARHGEF9, DIPK1B, CMBL, ADSS1, RGS2, EN1, CABIN1, FRMD3, S100A3, CCPG1, ANO3, RHOJ, MCU, MR1, GON7, LRRC2, CCDC126, LIMCH1, SLC22A17, AR, SEMA6D, ISLR, CEP112, NNT, EBF1, PLEKHG4, PNPLA8, H1-5, C1QTNF6, SLC19A3, IL17RD, ZKSCAN3, TMEM14A, JMJD7-PLA2G4B, CHI3L2, RGS4, HAND2, SCG2, FRMPD4, NEURL1B, ETV4, PRR7, UPP1, NRCAM, BHLHE40, ELOVL6, FLG, ZNF442, BCL6, SKA2, ANO7, NATD1, TUBD1, DNAJB9, TTYH2, UTP25, MEI1, BTBD18, DDAH2, ST8SIA4, CHD7, QTGAL, ZNF267, SLC25A35, REL, MGMT, AK9, NAPRT, FADS2, DCAF4, TOP2A, FMNL2, PIGS, PPM1L, FHL3, MANEAL, CENPF, LIPA, CENPI, SEZ6, TUBA1A, LCA5L, IVNS1ABP, ITGA7, EBPL, ME3, FABP3, CREB5, DRP2, TLE2, DUOX1, MOV10L1, HAUS8, C1orf115, SCARA3, IL15, RAB39B, DOK6, TP53I3, TTC39B, SCARF2, H1-3, SREBF2, SLC6A4, PLEKHO1, DGKA, AFF2, PIGZ, TRNP1, CLDN11, MEAK7, CLDND1, SDC1, UBAP1L, GLIPR2, IFNGR2, TTC34, NR4A1, ASPM, CYP26B1, DUSP5, PCBP3, FOXL2, IMPG2, FLRT2, TP53I11, RPS6KA2, THBS1, STEAP2, COL4A4, LRRCC1, UHRF1, H2AC16, CCDC30, TCF21, SLC27A3, KICS2, SIRT2, HES1, CDKL3, IGF2, PDE4B, SDSL, G0S2, ATP9A, DACT3, PROX1, IFIT1, CD14, CDKN2C, MAML3, KCNE4, KCTD8, AKR1B1, SLC30A1, MARCHF4, SHROOM4, VANGL2, PLA2G15, STAT4, STK38L, C12orf60, PTGIS, CPD, FBLN5, ZSWIM4, PLAUR, SMAD3, CYB5B, FADS1, ADHFE1, DLC1, PSD4, TMEM121, GPC6, ZNF799, KRT18, ADCY7, NEU3, MT1X, SLC16A5, PCDH19, PTPRM, SOCS2, NKD2, CYP2R1, HLA-B, LRRC75A, IQCK, LAMB3, MED12L, CLDN14, PLEKHG3, RNF144B, PRKCI, GPC4, NTRK3, C1orf54, HEY1, EHD4, SMOX, ITGBL1, ABCG1, HSPG2, ANGPT1, CLIP3, AP1S1, ZNF74, ADAMTSL1, CYLD, SIDT2, MAF, GPSM1, ABCB9, KAZALD1, PLA2G4C, PLPP3, FHIP1A, SH3BP2, ANKRD36, SALL1, FZD8, SMIM3, NHERF2, PLIN3, TMEM177, BTN3A3, S100A1, MEF2C, BAMBI, TXLNB, NPR3, TNFAIP2, TKT, H2AC4, GCNT1, IFNAR1, MAP7, ALDH16A1, MSR1, LXN, BEX4, LIMK2, POP1, NHSL1, HSPH1, RFX8, C1orf198, EVL, LOXL2, SP4, ADGRF4, COL13A1, YJEFN3, STAT1, TANC1, PIEZO2, IRAK1BP1, GPR161, PRRG1, IL7R, GREB1, PIGP, PCDH18, PIGA, SYT7, GLIS3, MET, ADGRG6, ELN, HNMT, IL1A, NOTCH3, HSPA1L, HCFC1R1, ZC2HC1C, TRIM55, SLC29A4, TMEM25, P2RX7, STARD5, SNX22, BCL2, JARID2, AMD1, LTBP2, CPNE1, SAT1, CFH, KCTD10, TTC32, NEK7, TNIP3, ZWINT, ECM1, CNTF, SAMD14, ABCA6, SYTL2, PTK7, TAF4B, MICALL2, FAM167A, PEG10, ANXA9, GRIA3, RTN2, USP18, CAPN1, AGTR1, DIXDC1, SH3BGR, ZC3H6, CHI3L1, CCL20, AHNAK2, PARP10, RELB, CNN3, EMILIN2, CAMK2N1, CCDC9B, THSD1, TM4SF1, CABYR, PRDM6, C6orf132, PPP1R3C, DPYD, SPNS2, SYTL3, COL4A5, TMEM35A, HMOX1, ADAMTSL4, ENOSF1, GRAMD1A, STAT2, PARD6B, HAS2, KCNMA1, SLC16A4, AHNAK, LAP3, NAAA, B2M, SLC9A9, PPARGC1B, CHAC1, CNKSR3, C4orf33, SYNPO2, TOE1, KYNU, ZNF772, MYEF2, RDH5, CCNG1, TMC4, PEAR1, NDRG4, UNC5D, MYL9, PLAC9, HELZ2, LONRF2, PFKFB4, MSX2, TUBA4A, ADCY4, PTCH2, RAD54L, OLFML1, SEZ6L2, KIF7, NBPF15, TMEM200A, ITGA1, KDM7A, ANKRD35, CELSR2, CCDC121, ZEB2, ARL4D, C22orf23, LRFN5, HOXC9, EPM2A, SCFD2, ASAH2B, PHEX, SERPINB9, CTNNBIP1, TMEM106C, IL18R1, SPATA25, EYA4, LAMC2, GCSAM, LDOC1, ALDOC, RCAN3, THBS2, VSIR, ADORA1, LPIN1, MYOF, MYO10, THNSL2, NIPSNAP3A, VCAM1, FAM174B, SULF2, TRAF5, AMOTL2, PECAM1, IFFO1, ZFP28, KNL1, TYRO3, TRIM36, GDPD5, COL6A3, TRIB1, SUGCT, ADAM9, CFAP58, MFSD2A, NDRG3, RASGRP1, TFAM, DUSP1, SLC25A3, TMED5, LOXL4, DPP8, MASP1, SOX13, CDH5, DHCR7, INSIG1, CFAP20DC, ARMH4, FIGN, ITSN1, NHLRC4, H4C4, CXCL3, H2BC13, ZC3H12A, SFXN3, EFR3B, TNFSF14, FIGNL2, TNFAIP6, SELPLG, SUOX, ACKR3, PLAT, PLGRKT, PER3, MTARC2, ZBTB32, HHIPL1, TNFRSF11B, GIPC1, BCL7A, TLE4, H2AC12, MYH10, ECM2, TNFRSF9, MIA3, QPCT, SELENON, KLF6, H4C13, PTK2B, TTYH1, ABCA2, C20orf96, GHRL, SSH3, DSEL, C1RL, H1-1, OPLAH, TRPV2, ABHD14A, TXNDC16, TIMP3, DNER, INHBA, GAS6, NIM1K, ARHGAP6, RFLNA, PIM3, ENO3, NPR2, NKAPL, ARHGAP29, CCN2, DENND2A, ACACA, HABP4, LRRC15, DGAT2, RNF39, TMEM175, HIVEP2, PRADC1, CD226, CYP27B1, SNX15, DCTN3, PIWIL4, MYOM1, CARD14, ARHGEF6, NEK6, ADAMTS9, RASD1, METTL25B, CAVIN2, ADA2, CEP131, WDR62, PYROXD2, RBBP8, BMP4, ZFAND4, ARHGAP25, SYT1, PARM1, ZNF469, LRP2BP, RASSF7, SCD, JAK3, CFL1, COL6A1, TLNRD1, NACAD, HOMER1, MAGEH1, PPP3CC, ARVCF, ECE2, LSAMP, SLC25A42, CSMD2, FAM171A2, ACVRL1, ATF3, ANK3, EBF2, SV2A, ZSWIM5, CCDC170, DAXX, RHOB, COL3A1, PDE7B, ALDH4A1, PAPLN, MAPK11, SLC44A1, SECTM1, MPND, VAT1L, ZFAND2A, KDELR3, EFEMP2, ETV7, APOM, HLA-F, GLIS2, EPSTI1, SP6, NXPE3, ENPP1, SEPTIN6, GPR37L1, EPS8L1, DNAAF8, CITED4, PCDH10, KBTBD8, PCBP4, NYNRIN, KIF2C, SGIP1, PPM1F, NHS, CCDC80, ERN1, H4C6, PROSER2, WT1, SHMT1, ARSJ, SOX6, OSBPL5, HIVEP3, LASP1, MFAP3L, LDHA, DNM3, EDA, APOE, ACTB, DAB2IP, CXCL5, VSIG10L, SCD5, PAFAH1B3, YIF1B, ROR2, SEMA4A, SPOCK1, TMCC3, SMTN, ZMYM3, LRRC20, ABCA7, NDRG2, ICA1L, SFMBT1, CLCN4, AOPEP, H4C5, TAF5, MAMLD1, ZNF665, SLC19A1, FBXO44, GPR157, TMOD2, SLC35G2, TMEM119, SCN9A, GK, TOX2, MMP1, GMPR, PIK3C2A, THAP10, CSF1R, CPNE7, UNC93B1, DAPK1, CCDC34, MX1, LHFPL6, COL22A1, PTN, SCARB1, FOXF1, BMF, SIM2, PCSK7, NTHL1, MBP, ELOVL2, PCDH12, RGS14, NANOS1, TUBB3, AFMID, MYO18A, FGF2, ALPK3, RHOBTB1, KPTN, SEC24A, GALNT16, NEDD9, PPIL6, TMEM8B, PIK3IP1, DUSP16, ACTG1, FAM20A, BDH2, PLIN4, PLD2, UGGT2, EMB, PID1, TMT1A, TRAPPC6A, TRPV3, SLC44A2, CAND2, ARID3B, RGPD8, VASH2, KLF4, ZC3H7B, KLHL4, COX7A1, PNPT1, TNXB, EGFL7, GPRC5C, RELT, DAAM1, ASAP3, NSDHL, ITM2C, NCAM2, PAPPA2, PAPPA, CARD19, XAF1, PLTP, ARRB2, VEGFA, CMYA5, RHOD, RNF19B, NCAPG, CPM, CSGALNACT2, P3H2, N4BP2L1, H3C2, MPHOSPH6, TUB, GJB2, SLC43A3, MRPS6, KCNJ2, ZC3H12C, VPS37D, DEPTOR, SACK1D, PGAP1, MYO1D, PLCG1, SLC38A12, HMGA2, PIK3R3, GSTM4, IQCN, GPCPD1, ACAT2, SAMD9L, SPATC1L, PGGHG, MMD, CCDC17, ATL2, RFTN2, ITPRIP, SATB2, NFKB2, CIMAP1B, RAB3D, GSDMD, PLA1A, DHX58, RBMS3, TET1, DIO2, MVB12B, CITED2, ADAMTS12, POC1B, SLC6A9, BTG3, NR2C2AP, CASP6, SLC2A9, FLACC1, GFOD1, ALDH7A1, C2CD4B, CDC6, GDNF, DHCR24, PDGFC, STC2, PLAAT4, IFI27, SNTA1, KIF15, ID4, TMEM233, RARRES2, SEMA4D, PRRX1, ARHGAP19, CSTA, HDAC9, KLLN, TGFBI, ABCA1, DVL2, ADD3, PLEKHA2, RNF112, SOX5, DNAH2, CCDC18, AMIGO2, ANXA2, PCYOX1L, TMEM170B, CFB, MKLN1, TDP2, ANGPTL2, ASIC1, SMIM13, KCNH3, CD38, PIP5KL1, MMP15, CTPS2, NRG1, ANXA1, CROT, CYGB, TRIM2, IFITM2, DDIT4L, SHANK1, ASPHD1, ICAM1, GADD45B, EPOP, CYP1A1, TNS3, FAM221A, PTPRN, TNFRSF12A, DEPP1, ARHGEF25, SEMA3F, IL6, TNFSF10, ALDH1B1, ALDH6A1, RPL22L1, SLC7A8, SERPIND1, SCAMP5, SNAI1, EGFLAM, DOCK3, DOCK8, PLK1, PENK, EFNB3, PDE5A, SCG5, CFAP69, SPTLC2, CARD10, TIE1, SLC14A1, NAMPT, FICD, TRERF1, SACS, COL27A1, ANKRD6, TMEM200C, KIF14, EPHA2, SLC25A1, RTP4, PDE2A, NXT1, HMGCR, CHLSN, S100A4, OSGIN2, EHHADH, RND3, ACHE, ELF3, RCAN1, NID2, ZNF703, ARHGAP31, HERC5, NEB, AOX1, MARCKS, HIP1R, SEMA3D, TBX5, SDC4, TMEM98, N4BP3, STARD4, PTPN13, KRT7, MT-ND2, FHL1, PRSS27, DLX2, CNN2, DNAJC1, NIPAL1, PCOLCE, CD34, TBC1D2, COLEC12, VSTM4, CLSTN3, TBX2, AJUBA, CAMKK1, LIPG, NOCT, PILRA, LRP11, DHRS3, SELENOK, IFIH1, SLC6A15, CDCP1, PDE4C, MAP3K6, HSPB6, PNPLA3, GALNT5, PLAAT3, PTRH2, C3, APCDD1L, FLNA, TPM2, CTSC, MDK, RECK, R3HCC1, CCNO, MAN1A1, TMEM132B, CALCRL, H3C3, CSPG4, PAXX, SLC19A2, PLCL1, DISC1, NIPSNAP1, SPTBN5, MICAL1, PER2, SEC31B, HSD17B7, ZNF425, KCNE3, ATP6V1C2, MISFA, GAB2, SLC10A1, CERT1, ZBED3, NEXN, KCNQ5, PSPH, CLCN3, PEAK3, ACLY, CSRP2, TNC, F2RL2, DCN, SLC29A2, RNF149, PLCXD1, EPHA5, SPATS2L, AKR1B10, TMEM97, ITGA2, AKR1C3, GPSM2, HSPB1, ADAMTSL2, H1-2, C12orf75, TMEM240, AEBP1, VCL, EVI5L, CPEB4, CCL11, PLCB3, S1PR1, SERPINB2, GCNT4, MCAM, CASP7, HERC3, ISG20, KLF10, TREH, IL34, H2BC15, NUMBL, NGF, SAMHD1, CAP1, WNT4, EBAG9, TICRR, POU2F2, ZSCAN31, ADAP1, HSPB7, LAT2, F11R, HAS3, FBXL14, PLEKHH3, CXCL12, ACSF2, ACVR2B, MYRIP, BMPR1B, SNAI3, EIF2AK3, ABLIM1, NT5DC1, MAGIX, ME1, RGS3, BPHL, PANK1, GPR153, TNK2, DNAJA1, MAFB, DAAM2, WNK4, TUBB4B, IRF2BP2, TMEM255B, TNFRSF19, TMEM156, CSF3, CENPU, TGFBR2, MT-ND1, IRAK3, MT-ATP6, CSRNP1, COL11A2, BST1, KCND1, CNTNAP3B, APOL3, MCF2L2, TAF1A, H4C9, RAVER2, COX17, PYCR1, USP13, DNAJB5, MZT2A, CCNJ, TUFT1, COL14A1, IL1RN, ATP8B1, HMGCS1, FAM110B, CLEC11A, BGN, GAMT, PLK2, TSC22D1, FKBP5, LOXL3, FILIP1L, MAGED1, CEND1, HSPA1B, FAM194C, SLC25A18, GFPT2, TRIM46, QPRT, SH3RF3, HSD11B1, NAGA, ASPHD2, DTNA, RAB33A, MYL6, FAM222A, STMN1, SDC2, DOCK4, SPTBN2, ZNF467, RNF128, RIGI, ANKRD50, COPZ2, ZCWPW1, TBC1D2B, DBP, NR4A3, PMEPA1, NUTF2, RASGRP3, SLFN5, ANKRD36B, TM7SF3, PTGFR, STC1, ULK2, H2BC3, PLIN2, GSTM1, RNF182, AHR, CMIP, IGFBP5, RCL1, PHACTR2, AKAP12, SETBP1, ERG28, NR2F1, UCP3, GPM6B, P2RX6, PRTG, ACSL4, HFE, MINK1, SVEP1, BACH2, PCYT2, MUC1, MINDY1, CCNB2, GPR137C, NR1H3, PDHB, GAL3ST4, TSKU, CHD3, SYNE2, ID3, HKDC1, DNAJC27, LDLR, ARL4A, CCDC102A, RHBDL2, KCND2, NUDT8, GNA14, IFIT3, LIMS2, COPS6, LAMP3, FOSL1, S100A10, OLFML3, IGFBP6, CCDC88C, KLF5, CRYAB, DDHD2, NAB1, CALHM5, ST3GAL5, MAGI1, RAB3A, SLC36A4, TBXA2R, MPP2, CCNA2, FBLN7, MGST2, PIK3C2B, GCNT3, NOX4, CACNB3, TCAF1, GCA, RNF150, DACT1, ACSL5, ZNF578, TENM4, SLC43A2, SYTL4, SAMD4A, FZD7, BCAM, TCF7L1, CCL8, OAS2, INSYN2A, HEPH, HIBADH, KANK1, RNFT2, GRAMD2B, RAP1GAP, ZBTB21, RIPK2, PBX1, MRPS24, ATP2C1, ADAM33, CLDN1, TXNIP, ADGRG1, FASN, CSF2, NINJ1, CDH11, TM6SF1, CAMK1, CYTH3, COXFA4L3, EME1, PAQR8, ANKRD34A, MYADM, SELENBP1, MELK, MAPK8IP2, CD44, TMEM171, PDLIM2, GRIN3B, PDZRN3, GPR176, HEG1, SYNE3, EPS8, CCNL2, TRAF3IP2, MEST, SLCO2B1, MT-ND3, MCM4, DAB2, BDKRB1, IDH1, AFTPH, AMPH, PAQR5, SMIM10, TMTC1, SLC46A1, SEL1L3, DUSP6, PDK3, SERP2, FHL2, TMEM256, RASSF8, JCAD, GSTA4, SLC25A23, TXNRD1, OAS3, H2AC13, EVI2B, TSC22D3, FZD3, KDM6B, BEST1, KLHL2, WDHD1, MT-ND4, H2AC8, SYDE2, ACTN4, IRF1, LAMA2, SLC39A10, SFRP4, CCN1, RHBDL1, FOXF2, ARHGDIB, RGMB, SC5D, CCDC74B, FCMR, ZNF618, GLI1, ADH5, SKA1, PODXL, LRRC49, KHDRBS3, SPRY2, ANXA10, GALK1, CYP2U1, SORT1, PYGL, GREM1, ARHGAP44, SEPTIN4, NR2F2, S1PR3, S1PR2, RPGR, MEPCE, DBNDD2, TNFRSF1B, CRIM1, TMEM158, RUNX2, MICAL2, ANXA11, IL11, PPP2R1A, FOXM1, HSPA2, ACOX2, SEMA5A, KLHL15, SHANK3, FYCO1, MAP3K8, ARMC9, CPEB1, FOS, C3AR1, MATN2, HTRA3, MME, RARRES1, FAM227B, COL7A1, BCKDHB, PNPLA7, FBN2, ITGB8, FBXL13, GLI2, PDE1C, CDH6, IL16, CRYL1, SHISA3, FUOM, DAGLA, MAN1C1, DNMT3B, H4C2, AFAP1, TMEM178B, FIBIN, IFITM3, JADE1, TP53TG5, PAK3, DENND6B, PRSS12, PGM2L1, CNTNAP1, CLMB, VIM, DBI, TEF, DRAXIN, GBP4, BIN1, DNAJA4, SIRAL2, GCH1, AGFG2, LIMD2, GINS3, IL11RA, FMO4, NRBP2, EBP, PIM1, C2CD3, STX11, RAPGEF5, AKAP7, CLK4, ZBTB10, CAMK4, JAK2, TIMP1, ZFHX4, TVP23C, PPDPF, TCIM, FLT1, ELOVL7, ZNF697, MXRA8, PLEKHG2, DYSF, INKA1, LYSET, DMKN, BAHCC1, DIRAS1, PLCH2, CTSL, SLFN12, CDC42BPG, SYPL2, KLHDC1, HSD17B14, ANKRD33B, ISG15, SHISAL1, TGIF2, IMPA2, CCDC89, SSBP3, PCOLCE2, IL3RA, FGFR4, TSHZ2, ANKRD13B, ZNF497, CASP1, RASSF2, SAMD11, APLP1, NREP, ARSI, NUCB2, ABCC3, GREM2, OSBPL7, PCDH7, COL15A1, TLR2, PAFAH2, A2M, TLR3, APOBEC3C, ERO1B, IFT88, SLC25A4, RTN4RL2, IGFBP3, MFSD6, CKB, H4C16, ARHGAP20, INHBE, HSPA1A, TCF19, HADH, GABBR2, DMXL2, AMOT, PRUNE2, BAG1, KCNJ15, PRKG2, SULT1A1, PLXDC2, LRP5, NAV3, NPY1R, TG, CD276, CRACD, ROGDI, BTG1, FRY, ADAMTS18, MVD, ITGA10, RPSA, PSG4, REPS2, RHPN2, CRISPLD1, EPG5, PTPRB, VWA8, KAZN, SUCO, LHX9, DNPH1, NT5C2, BRCA2, CALM3, ADAMTS4, PFKP, DCXR, C11orf96, SMAD9, ANKRD36C, CDON, CCDC88B, SCN3B, NOVA2, ARHGEF17, FKBP2, DNASE1L1, HBEGF, ACYP1, BUB1, AK5, SCRN2, HLA-A, STAR, SLC45A1
Column: mmc1.xlsx-Table_S3_pan-DEGs-hgnc_symbol
Caption: Multimedia component 1

Paper: PMC8254084 (part 2 of 2)
